Paper: PMC11413040 (part 2 of 2)
Source: Rummagene, which extracts columns of genes from supplementary tables. Genes are given as human symbols even where the study used another organism, and not in the table's order.

Column: 41598_2024_72844_MOESM1_ESM.xlsx-Table_S7-Unnamed_11
Genes (215): ACBD3 ACOT11 ACSL4 ACY1 ADAM7 ADAT2 ALDH6A1 ALDOB ALPL AP2B1 AQP2 AQP6 ARL8A ASB3 BAD BLVRA BMPER BRI3BP CASTOR1 CC2D1B CCDC7 CCP110 CCZ1 CD300A CD33 CELF1 CHD1 CHD9 CHMP2B CLCC1 CLDN12 CLDN2 CLIC3 CLN3 COL9A3 COPB2 CPSF1 CRTC3 CRYGA CSRNP3 CYP4A11 CYP4F3 DCLK1 DHRS12 DNAJC14 DPH5 DPYD DYDC1 EBF1 EBF3 ECM2 EEF1AKMT4-ECE2 EFCC1 ELOVL7 ENPP6 ENTHD1 ERF FBXL8 FCER2 FKBP14 FOXI2 FRRS1 FSHR FSTL4 FTL FXYD2 FYB2 G6PC1 GALNT11 GFRA3 GJA10 GLI3 GNG4 GPR26 GPR50 GPX3 GRK3 H2AC1 HADH HDX HIGD1A HOXA6 HSD3B7 IDO2 IL10RA IMMP1L INHBC IP6K3 ITFG2 KAT2A KCNJ16 KCTD18 KHSRP KIF2B KLHL29 KNTC1 LANCL2 LNPK LRIT3 LRRC69 MBD1 MC2R MIDN MIGA2 MIOX MRPL33 MRPL49 MSH6 MTHFD2 MYMK NACC2 NDST1 NDUFS7 NGFR NHERF2 NKIRAS2 NOP9 NPHP3 OR10J5 OR12D3 OR14J1 OR5V1 ORAI2 OSGIN2 PACSIN3 PDCD2 PDILT PDK3 PDP2 PDS5A PDZK1IP1 PEDS1 PHKB PHYHIPL PITPNB PLD4 PLOD1 PLXNB2 PM20D1 PNMA6F POLD1 POLR3A POU2F3 PPIL2 PPTC7 PRR5L PTER RAB2A RBBP9 RBCK1 RFTN2 RMDN1 RNF217 RRP15 S100A5 SBDS SCAI SCARF1 SCP2 SH3BP5L SIM1 SIRAL2 SLC13A3 SLC17A1 SLC22A10 SLC22A6 SLC25A21 SLC34A1 SLC37A4 SLC44A4 SLC47A2 SLC5A12 SLC7A13 SMARCAL1 SNED1 SOST SPCS3 SSPN STAP1 STAT2 STOM TH TIMM44 TINAG TM6SF1 TMEM115 TMEM116 TMEM270 TMEM37 TMEM81 TOP2B TOP3B TRDN TRIM6 TSC22D3 TSHR TSPAN8 TSPY4 TSPY8 TTC36 TTK TXNDC17 UMOD UPP2 VPS37C VRK3 VWA3B WAPL WDCP WDR3 WFDC2 ZCCHC3 ZNF189 ZNF484 ZNF784

Column: 41598_2024_72844_MOESM1_ESM.xlsx-Table_S7-Unnamed_12
Genes (215): A1BG AAK1 ABCC6 ACTR5 ADAMTS10 AFAP1 AGPAT5 AHSG AK4 ALB AMBP ANAPC10 ANO1 APCS APOF AQP9 ARHGEF1 ARPC5 ARSG ATP5F1E ATXN7L2 BATF2 BCL3 BET1L BIRC2 BSPRY C9 CACNB2 CAMKV CAPRIN1 CARD10 CASP2 CATSPER2 CCDC102A CCKBR CEACAM6 CEP76 CHST12 CLVS1 COX15 CP CPS1 CRACD CSRP1 CTR9 CYP2E1 DBH DIO3 DLG5 DYNC2I1 EFHC2 ELL3 ERICH1 ESR2 F11 FAM170A FAR1 FBXL18 FBXO8 FGA FGB FGG FIBIN FOXC1 GAS1 GC GLDN GMEB1 GNAL HOXB4 HP HRG IGF2 INSM2 IPO11 IQGAP1 ITIH4 KLF7 KPNA7 LBP LCT LNP1 LPIN3 LYPD5 MAGED2 MAP3K10 MASP1 MAT1A MBL2 MCEMP1 MEIS2 MEX3C MOGAT3 MRGPRF MRM3 MROH2B MRPL19 MRPL21 MRPL22 MRPL48 MS4A7 MSL2 MYBL2 MYO1G NAV1 NDUFA10 NDUFS2 NFKBIB NMNAT2 NPHS2 NPR2 NUCB2 ODAD3 OGDHL ONECUT1 OR6M1 OR8D4 ORM1 OTUD4 PAH PARP4 PC PDS5B PEPD PFKFB1 PHACTR2 PLEKHJ1 PLSCR4 POLR1F POLR2D POMGNT2 POP5 PRMT6 PROK1 PRRC2A PRSS23 PSKH1 PTGES PTPN4 PXMP4 RAB8B RAD9A RARG RBM7 REELD1 REEP6 RELN RETN RGN RNF103 RNF138 RNF225 RPS6KC1 RPUSD4 SAA4 SCAF8 SCARB2 SDC2 SERPINA11 SERPINA7 SETD1B SETMAR SGCB SHANK3 SLC22A9 SLC25A37 SLC25A46 SLC25A47 SLC32A1 SLC35B2 SLC35G1 SLC5A8 SMG1 SMG7 SORCS2 SPTSSA SRRM2 ST6GAL1 STX11 TBC1D9 TDRD15 TESMIN TF TLR10 TMCO1 TMEFF1 TMEM128 TMEM154 TNFRSF10B TNFSF8 TRAF1 TRAIP TRIM39 TRO TYMS UCP1 USF1 VCAM1 VXN WDFY3 WDR36 WDR5 WHAMM WNT7A ZBTB32 ZDHHC1 ZMAT1 ZNF226 ZNF26 ZNF329 ZNF546 ZNF605 ZNF773 ZSCAN2 ZSWIM9

Column: 41598_2024_72844_MOESM1_ESM.xlsx-Table_S7-Unnamed_13
Genes (225): AACS ABCA13 ACAN ADGRB2 ADGRL2 AMACR ANKFN1 ANLN AP5M1 ARHGEF12 ARMC3 ASDURF ASPG ATL2 ATOH8 ATP2B2 ATP5MK ATP6V1H BAX BCL2A1 BEND6 BRD7 BTG2 CCDC87 CCIN CCNI CD3E CDYL CEMIP2 CENPP CEP162 CERS2 CFAP263 CFP CHI3L1 CNIH2 COL17A1 CPNE7 CRACR2A CSF3 CSPG5 CYB5R3 DARS1 DCAF1 DCAF13 DDX1 DHRS11 DOCK4 DOCK5 DPY19L4 DSTYK EDC4 EEF1E1 EFNA2 EGR3 EGR4 ESM1 ESR1 EXOSC2 FAM177A1 FANCM FBXL13 FEM1A FGF12 FGFR4 FLOT1 FZD4 GASK1A GJB4 GLB1L2 GNAT3 GPR25 GTF2H4 GZMK H2BC1 H2BC15 HDC HEATR5A HMGN2 HORMAD1 HOXB6 HUWE1 IFITM3 IFNG IFNGR1 IKZF1 IL5RA IMPG2 INO80D INPP5K ITGA3 ITPK1 JADE3 JMJD6 KAT2B KBTBD6 KCND1 KCNK16 KIF24 KIF25 KLHDC8A KNSTRN KRT80 LIN52 LINS1 LUZP2 MAGI2 MAIP1 MAK MAP4 MBTD1 MDFI MDN1 MGAT3 MLIP MOCS2 MRPL45 MSL3 MTRF1 MTURN MUS81 MYCN MYH14 NEMP2 NFE2L2 NIN NOL9 NSRP1 NT5DC2 OLFML2B OR2A25 OR6N1 ORC6 PAFAH1B3 PARP1 PARVB PCDHB11 PCYOX1 PDE11A PEX19 PHF21B PIK3R6 PKD1L3 PLD2 PNMA1 POLD2 POLG POU2F1 POU5F1 PPP1CA PPP1R3F PPWD1 PRDM5 PRG4 PRIM1 PRKAB2 PRODH2 PRRC2C PRSS54 QKI RABGGTA RAP1GDS1 RBPMS2 RDH11 REEP4 REST RPE RPGR RUSC2 SAMSN1 SCD SEPTIN5 SET SHE SHISA2 SIRT3 SLC17A4 SLC26A6 SLC43A1 SLC49A3 SLC51A SMCHD1 SMPD4 SNRK SNRPF SNX13 SP4 SPATA2L SPDEF SPMAP2L SPON1 SPRYD7 STEAP2 STK36 STRIP2 SUFU SYMPK TAFA2 TBC1D8 TCF23 TCP11 TCTA TFAP2D TM4SF20 TONSL TREML2 TRIM58 TRPV5 TSNAXIP1 TTC9 TULP3 UNG USP1 VGLL4 WAC WARS1 WNT16 ZFYVE28 ZNF282 ZNF410 ZNF451 ZNF483 ZNF518A ZNHIT3 ZPBP

Column: 41598_2024_72844_MOESM1_ESM.xlsx-Table_S7-Unnamed_14
Genes (180): ABCC8 ACSF2 ADH4 ADIPOR1 AGL AKR1A1 ALLC ANKRD44 ARHGEF28 ARMC8 ARPP21 ASB8 ASMT ASTL ATRN BEST1 BLTP3A BRD1 BRWD1 C4BPB CAVIN2 CCDC107 CCDC137 CD300LB CDNF CENPH CHAC1 CHIA CHIC1 CHRNA5 CLASP1 CRIP3 DAGLA DLK1 DYNLT5 DYRK1B E2F8 ELOVL3 EPAS1 EPHA7 EVL EXD2 FAM170B FICD FUCA2 FZD9 GBA1 GRIK1 GRXCR2 GSDME HERPUD1 HIRA HOATZ HYI IFT172 IGFLR1 IGLON5 IL12B IL12RB1 IQCF2 IRX1 ITPRIPL2 IYD JAM3 KCNJ1 KCTD13 KDELR2 KIAA1549L LHFPL3 MC3R MDFIC MEGF10 MLX MRAP2 MSRA MTERF3 MTNR1A MUC5B MYO5B MYPN NCOA2 NDUFAF3 NFATC4 NUDT16L1 NXF2 OXR1 P2RX4 PAQR6 PBLD PCNA PDE6B PDGFB PDSS1 PHACTR1 PHF11 PKD2L1 PKDCC PLEKHS1 PLXNC1 PLXND1 PNPT1 POLA1 POSTN PPP2R5D PRKCH PRKD2 PROK2 PTPRH QSER1 RBM14 RHOBTB2 RHOH RIBC2 RILP RNF212B RPTN RREB1 RXRB RXYLT1 S1PR5 SACK1D SCAF11 SCAMP1 SCRN3 SELL SEMA3C SFTPA1 SIRT2 SLA2 SLC10A2 SLC16A9 SLC39A12 SLC4A1 SLC4A5 SMC1B SNRPB2 SPIC SPMIP7 SPRTN SPRY4 SRPRB SRSF5 STRADA SVIP SYF2 TAF2 TAS1R2 TAX1BP3 TBC1D10C TBCB TEKT5 TEX26 THUMPD2 TJP3 TMED3 TMEM200C TMEM203 TMEM216 TMEM61 TMEM9B TMF1 TNFRSF9 TNKS TRPC5 TSGA13 TTC13 TXNDC12 UBE2H UBE3D UGCG USP32 USP44 VPS36 VWA2 WFDC10A ZCWPW2 ZFP82 ZNF275 ZNF570 ZNF618

Column: 41598_2024_72844_MOESM1_ESM.xlsx-Table_S7-Unnamed_15
Genes (222): ABRACL ABRAXAS1 ACADS ACTRT2 ADCYAP1 AMIGO2 ANKRD65 APOD ASMTL ATG16L1 ATRNL1 AVPR1B B4GALNT4 CAPG CARD11 CARD19 CATSPER4 CATSPERE CATSPERT CCDC181 CCDC6 CCL20 CDH7 CFAP144 CHRNA4 CHRND CIITA CLIP2 CNOT4 CNP COL26A1 CRH CRNKL1 CSMD2 CTDSPL2 CYP11B1 CYP27C1 DCTN1 DDX31 DDX56 DGKQ DNAAF4 DNAJB5 DOCK8 DRC11 DROSHA DTNA DTWD1 EFR3A ESX1 EVX2 EXOSC1 FAM237A FASTKD5 FEN1 FLNB FNDC8 FOXL1 FRMD5 FTSJ1 GABRP GAREM2 GEMIN5 GFAP GLUD1 GMPR GNB2 GPHB5 GPRC5B GTF3C1 GTPBP6 GTSF1L HECTD1 HLF HMBS HTR1F IARS2 IFIH1 IGDCC3 IGSF10 IL2 IL2RG IL4I1 ILDR1 INCENP INSL3 ISLR2 IWS1 JARID2 KCNK2 KHDRBS2 KIN KRTAP8-1 LACC1 LGALS4 LIN28A LKAAEAR1 LRRC47 LSR LTV1 LYPD4 MAMDC4 MAP4K5 MAP6D1 MAPK6 MARK1 MBOAT7 MBP MEDAG MFRP MIB2 MICB MIXL1 MKLN1 MLC1 MMRN2 MOBP MRPS15 MS4A8 MTBP MYH10 MYO3B NAGA NANOS2 NCDN NCKAP1 NEDD4L NEU4 NFKBID NOCT NRIP1 NRXN1 OLIG3 OR10V1 OR1D2 OR2AT4 OR4P4 OR52N1 OR52N4 OR56A4 OR5AL1 OR5B2 PALD1 PCDHB16 PHF21A PIGP PLCB4 PLEKHN1 PLP1 PNOC POLD4 POLDIP3 PPIL6 PPP1R16A PRAMEF20 PROKR2 PTH2 PTPMT1 PTPRD RB1CC1 RCVRN RD3 RENBP RMI2 RPS6KA4 RSPO4 SART1 SCCPDH SLC10A7 SLC27A1 SLC38A3 SLC6A11 SLC6A5 SLC7A9 SMAD3 SMIM36 SP9 SPAG16 SPEF2 SPINT1 SPOCD1 STK17A STUM STX12 SVOP SYAP1 SYCN SYVN1 TAAR5 TACO1 TBCA TBX4 TCF12 TCL1B TDO2 TDP1 TDRD5 TFAP2B TFPT TIMM8B TMA7 TMEM230 TMEM254 TMEM35B TNN TRIM68 TSLIG3A TSPAN32 TSSK4 UBE2D1 UBL5 UBTD2 USH2A VWA8 WRNIP1 ZBTB17 ZC3H8 ZNF565 ZNF577 ZNF628 ZNF648 ZZEF1

Column: 41598_2024_72844_MOESM1_ESM.xlsx-Table_S7-Unnamed_16
Genes (280): AARD ABLIM1 ACER2 ACO1 ACTA2 ACTG2 ACTN2 ADAMTS14 ADGRE3 AFF3 AGGF1 AGTRAP AHRR AIDA AKAP13 ANKRD40CL ARAP1 ARHGAP21 ARL10 ATG9B ATP10A ATP6V0A2 ATP6V1C2 B3GLCT BATF BLOC1S3 BLOC1S4 BMF BRPF1 C2CD4A CBY3 CCDC120 CCDC81 CCNL2 CD27 CD300C CD84 CDC42EP5 CDCA7L CDCP1 CDK1 CEACAM19 CEBPG CEL CENPU CHRAC1 CINP CITED1 CLASRP CLUH CLVS2 CNEP1R1 CNOT6 COMMD10 COMMD7 CPLANE2 CRISP3 CSGALNACT1 CYTH1 DBR1 DCAF16 DCAF7 DDIAS DDO DESI2 DHX57 DKC1 DLX4 DMRT3 DNAAF1 DNASE1L3 DNMT3B DOHH DRAM1 DUOXA2 DYNC1H1 DZIP1 EFEMP2 EIF3I EIF3M ELAVL3 ELFN2 EMC10 EMC9 ENPP4 EPSTI1 EXD3 EXO5 EXOC6 FAM167A FAM184A FAM227B FAM240B FBXO25 FBXO32 FBXW2 FERMT2 FIG4 FLOT2 FSIP2 FZD3 FZD8 GABRA1 GDI1 GEM GFPT2 GORASP1 GP1BA GPATCH11 GPLD1 GPSM2 GRHL1 GSC GSS GSX1 HAT1 HAUS1 HAUS6 HELB HEPACAM HHLA2 HIKESHI HMGCL HS3ST5 IBA57 IDH3B IDNK IGF1R ILF3 IRF2BP1 IRF6 ITSN2 KIAA1755 KLF4 KLF6 KLK10 KRT7 LCE3C LGI2 LHFPL2 LHPP LMNB1 LRRC23 LRRC8B LSM12 LSM14A LYSET MAGIX MAP7D3 MARCHF1 MED30 MELK MLH1 MMEL1 MPIG6B MRE11 MRGBP MRPL14 MTSS2 MYCBPAP NOC3L NOTUM NSF NSUN2 NUP153 OR12D2 OR5K4 PAK6 PAPOLG PDLIM4 PES1 PFDN6 PFKFB2 PGM2 PHF20L1 PIP4P2 PIP5K1A PKMYT1 PLAC8L1 PNISR PNKD PPP2R2B PRDM1 PROM2 PROX2 PRPF18 PRR7 PSMB7 PTH PXT1 RADX RAET1E RBM25 RBM43 RDM1 REEP5 RELT RFT1 RIN2 RNASE13 RND2 RNF123 RNF215 RNMT RPH3AL RSRC1 RUFY2 SAV1 SCAMP3 SCLT1 SCN5A SELENOS SERINC5 SERPINB10 SERPINB11 SERPINB12 SGIP1 SGSM2 SLC12A5 SLC25A14 SLC39A1 SLC51B SLURP1 SMPD2 SNRPA1 SORL1 SPDL1 SPEGNB SPG11 SQOR SSBP2 STARD13 STOML2 SULT1C2 SWAP70 SYCP3 SYNGR3 TADA2B TAF5 TAFA5 TAGAP TARS3 TEKT3 TMC6 TMEM14A TNXB TOR1AIP2 TPCN2 TPH2 TPPP2 TPRG1L TRADD TRIM43 TRIM46 TRPM6 TTBK2 TTF2 TTLL5 TTLL8 TXNL4A UNC5CL VWA5B1 WASL WDR45B WDR6 WIF1 XYLT1 YJU2B YTHDF1 ZBTB43 ZGRF1 ZHX2 ZMYM3 ZNF207 ZNF267 ZNF319 ZNF397 ZNF404 ZNF568 ZPR1

Column: 41598_2024_72844_MOESM1_ESM.xlsx-Table_S7-Unnamed_17
Genes (232): ABCA9 ABL2 ACHE ACKR1 ADAMTS9 AHSP ANKRD1 AP1G1 AP1S1 ARHGEF10 ARL11 ART4 ASIC3 ATOH7 ATOSB ATP6V0E1 ATP8B1 ATP8B4 B3GALT1 B9D2 BCORL1 BEST3 C1QTNF6 CBLN4 CC2D2A CCDC54 CCDC57 CCN6 CD19 CD5 CDH23 CDHR5 CDIP1 CDK12 CDK17 CDK5RAP2 CEP295 CHRNB1 CLCN7 CLDN6 CMTM3 CNMD CNTF CNTNAP1 COL4A2 CRX CRY1 CTNS CTSW CTU1 CUL3 DBX1 DCAF12 DCSTAMP DDN DDX39A DGKE DNAH3 DNAJC5 DNTTIP1 DPAGT1 DUSP19 DUSP4 DUSP7 EFNA3 EIF1AD EPGN EPHA2 ETFBKMT EXOC7 FAM3A FARSB FBXO22 FGF4 FGF6 FLNC FXN GAB3 GBP1 GLS2 GMPR2 GNG11 GPN3 GPR155 GRAMD4 GRM2 GTF3C3 HAL HAUS5 HCRTR1 HDAC6 HERC4 HJV HOXB8 HSD17B7 IQCF1 IQCF5 KCNN2 KHDRBS1 KLHL14 KLHL40 KLHL41 LAG3 LAMB2 LARS2 LBX2 LDOC1 LMCD1 LMOD1 LMX1B LRRC1 LRRC45 LRRTM3 LSP1 MCCD1 METRNL MFAP1 MGAT5 MINDY1 MMAA MOB4 MRPL44 MXD4 MYF5 MYOT NAPB NDST3 NHLH1 NOAZFP NPB NPPC NR2F1 NT5M NUDT17 NUP43 OBI1 ODAPH OR2AP1 OR2M3 OR51E2 OR6C2 OSBP OSER1 PEX26 PHOSPHO1 PLEK2 PLEKHG7 PLEKHM3 PMEL PMVK POLR2G POLR3C PPIC PPP1R2C PPP1R3C PPP4R4 PRRG3 PRUNE1 PRX PSMB5 PSMD9 PTS RAF1 RBM12B RELB RFX1 RPP14 RS1 RTN4IP1 SAE1 SAXO2 SDF2L1 SECISBP2 SELENOI SEMA5A SERPINB8 SF3A3 SFTA2 SHMT2 SKIL SLC25A45 SLC36A4 SLC39A7 SLC47A1 SLC9A8 SMAD1 SP140L SPATA24 SPATA4 SRRT STON2 SYNJ2BP SYNPO2 SYT5 TBC1D22A TBCD TBX6 TBXA2R THRSP TLR8 TMC7 TMEM132A TMEM215 TMEM233 TMEM269 TMEM41B TMPRSS7 TNNI1 TNNT1 TPP1 TRAM1 TRPM5 TRPM7 TSGA10IP TSPYL6 TUSC3 U2AF1L4 ULK3 UMAD1 USB1 USP11 USP22 VIRMA XCR1 XIRP2 XRCC4 YIPF3 ZNF181 ZNF281 ZNF318 ZNF622 ZNF879

Column: 41598_2024_72844_MOESM1_ESM.xlsx-Table_S7-Unnamed_18
Genes (240): AANAT ABO ADAMTS19 ADAMTSL4 AFF4 AKT2 ALDH7A1 ALG10 ANGPTL4 ANKRD13B ANXA13 APBB2 AQP5 ARHGAP19 ARHGEF25 ATP9B ATRAID ATXN3 BDKRB2 BGLAP BPTF BRAP C2CD3 CAPN15 CAPZA1 CASP8AP2 CCDC127 CCDC62 CCDC88C CCL2 CCR7 CD55 CD83 CDC5L CELSR2 CENPC CFAP46 CHST4 CKAP5 CKS1B CLDN15 CLEC5A CLEC6A CNTFR COL21A1 CSNK2B CUL4B CUX2 CXCL14 CYRIB DEFB124 DHCR24 DIABLO DNAI4 DNAJA4 DNLZ DPCD DSG4 DYNLT1 EFL1 EML3 ENTPD5 EPS15 EXOSC3 FAIM2 FAM204A FAM53C FANK1 FBLN5 FBN1 FBXL12 FOXD2 FUT7 FZD1 GABRB2 GARIN5A GCSH GFOD2 GLI4 GLYCTK GNAT1 GNB1L GPC6 GPHA2 GRHL2 GRIP1 GRM5 GSG1 GUCY1A2 H2AC7 HCN1 HDGFL2 HGH1 HKDC1 HOOK2 HSF4 INTS11 INTS12 IRGQ IRX6 JPH2 KALRN KANSL2 KBTBD8 KCNS1 KCTD19 KCTD6 KDM4D KDM6B KLHDC8B KLK9 KRT74 LEPROTL1 LGR4 LPAR1 LPAR2 LPGAT1 LRRC40 LRRN1 MAN1C1 MBNL3 MED7 MESD METTL24 MFN2 MGA MROH5 MYBL1 MYCBP MYO3A MYO9B NANOS3 NAXE NDUFB1 NEU2 NHSL1 NINL NOB1 NOL6 NOL8 NSG1 NUP35 OGFOD1 OR6V1 OSBPL8 OTUD7A OVOL2 PAFAH1B1 PAQR3 PAX9 PBRM1 PCDH10 PCK1 PDCD6IP PDE7A PEBP4 PGS1 PHKA1 PHYKPL PI15 PLCH2 PLCL2 PPID PPP1R13B PRKCA PRRC2B PRRT2 PTGFR PTPA PXDC1 RAD17 RASA3 RASIP1 RBMX RCCD1 REM2 RHPN1 RNF216 RRM2B RTF2 RUFY1 RWDD2A RYR2 SACK1G SELP SERINC2 SESN3 SHC4 SIPA1 SIPA1L1 SLC66A2 SMCP SMIM8 SMPD3 SNX5 SOWAHD SOX15 SPAG7 SPATA1 SPRR4 SPRY2 SPTBN4 STK25 SYNCRIP SYT15 TBP TGIF2 TKTL1 TLCD1 TMPRSS11F TMTC2 TOR3A TRAP1 TRAPPC8 TRIM14 TRIM16 TSPAN2 TTC5 UBASH3B UBL3 UBXN11 ULBP3 UNC5D USE1 USP28 USP47 VCPIP1 VDR WNT6 XPNPEP1 XRCC5 YPEL2 ZBTB22 ZCCHC24 ZFPM2 ZNF304 ZNF384 ZNF471 ZNF549 ZNF77

Column: 41598_2024_72844_MOESM1_ESM.xlsx-Table_S7-Unnamed_19
Genes (245): ACBD4 ADGRE2 ADGRG1 ADRA1B ADSS1 AIF1 AJM1 AKAP11 AKIRIN2 AMPH ARHGEF7 ARSJ ATAT1 ATP10B ATP1B2 ATP7A B4GALT5 BAHCC1 BCKDHB BEND3 BRD9 BRK1 BUB1B CACNA1G CACNG7 CAMK2A CAPN13 CAPRIN2 CCDC25 CDC25B CDK5RAP3 CEACAM20 CEP95 CHD2 CIC CLCF1 CNTN5 COPS5 CRAT CREB5 CROCC CTBP2 CYB561A3 DAZAP2 DCTD DDX51 DEFB109B DHFR DIO2 DNASE2 DNM1 DOK5 DYRK2 ECSIT EFS EFTUD2 EIF2B2 ETHE1 ETS2 EXTL1 FAM228B FARS2 FAXC FGFR2 FRMD7 GADD45A GALNT18 GAN GMPPA GNPTG GON7 GPATCH1 GPR12 GPR55 GSDMD GTF2H1 HES2 HIP1R HK2 HK3 HNRNPU HOXB5 HPCA HSD11B2 HSD17B3 HSPA14 ICAM3 IER3 INPP5D KBTBD2 KIAA1217 KIFBP KLHDC4 KPNA5 KRT76 L3MBTL2 LGALS14 LIMK2 LNPEP LOX LRP2BP LRRC28 LRRC32 LYPD2 LYSMD1 LYSMD2 MAMLD1 MCFD2 MIDEAS MMP27 MPG MPP7 MRGPRX1 MRPL12 MTMR2 MUSK MYH7B NBR1 NCAM1 NDOR1 NDUFAF5 NFE2L1 NPAS1 NPHP4 NPTN NR1D1 NR3C2 NREP NRIP3 NRXN2 NSUN6 OR4M1 OSBPL2 OTX1 PARD6B PASD1 PCED1A PDSS2 PEAK3 PELI2 PHIP PID1 PIGS PIK3R3 PLAA PLAAT5 PLAC1 PLEKHD1 PMAIP1 PNCK PNPLA7 POU4F1 PPP1R21 PPP1R3D PRKAG3 PRKN PROSER1 PSENEN PSMB4 PSMD12 PTGR1 PUM2 PURA PWWP2B QARS1 RAB13 RAB43 RAD54B RASL10B RAX RB1 RHOG RNF121 RNF5 RORA RSPH3 RTKN2 RUNX3 SALL3 SDCBP2 SEC11C SEL1L3 SENP8 SEPSECS SFT2D2 SH2D4A SHLD1 SHQ1 SKAP1 SLC22A13 SLC22A5 SLC25A29 SLC38A10 SLC52A3 SLC66A1 SLF2 SLX1A SMG9 SNX12 SNX16 SPAST SSX2IP STRC STX7 SYDE1 SYT1 TATDN3 TBC1D9B TCEAL8 TESK1 THBS4 TIAM2 TIGD5 TIPE1 TLR9 TMCO5A TMED5 TMEM74B TP73 TPRN TRAPPC2L TRIM13 TRIM36 TRIM71 TSG101 TSLIG3B TSSK2 VIT VNN2 WDR26 WDR47 WDR48 YTHDF3 YWHAG ZBTB10 ZBTB34 ZBTB47 ZC3H3 ZNF182 ZNF280B ZNF280D ZNF445 ZNF521 ZNF646 ZNF827

Column: 41598_2024_72844_MOESM1_ESM.xlsx-Table_S7-Unnamed_20
Genes (197): ABCC9 ABI3BP ACP1 ACVRL1 ADAM15 ADAM28 ADCK2 ADGRF4 AGO4 ANKLE2 ANKRD40 ARHGAP25 ARMC2 ARMH4 ATP6V0D2 BBC3 BCLAF1 BCO1 BPIFC CBLC CD81 CDC25C CDC42BPB CDH18 CENPW CFAP184 CFAP74 COASY COG6 COL1A1 COL1A2 COLEC12 COMTD1 CPLX4 CPN2 CPSF6 CR2 CRPPA CYP4X1 DENR DNM3 DYSF ECRG4 EFNB2 EME2 ERAP1 ERMAP ERO1A ESPL1 FAM20A FAM91A1 FBXO6 FBXW8 FERD3L FIZ1 FNIP1 FUZ GABARAPL2 GABPB2 GDF2 GFER GLOD5 GLYATL2 GNA11 GOLGA4 GP9 GPR150 GRM8 GSK3A HACD4 HDGFL3 HHAT HOXA4 IGFBP3 IGSF1 IL16 JRKL JUNB KCNAB2 KCNH2 KCNV2 KIF9 KIR2DL4 KLHL11 KLHL15 KRT27 KRT85 KRTAP3-3 KRTAP4-7 LALBA LIN7A LRRC4B MALL MAPRE3 MCPH1 METTL13 MINDY4 MMP2 MRPS18C MRTFB MSANTD3 MYLK3 NACC1 NBPF26 NKX2-8 NPFFR2 NPY5R NRDC NUDT2 NUDT7 NUTM2D NXPH2 NXT2 OGFOD3 OR10H4 OR1L6 OR2B2 OR4N5 OR5W2 OSBPL11 PAPOLA PCBD2 PCDHA7 PDCL2 PHLPP1 PIM1 PNPLA3 PODNL1 PPFIBP2 PRL PRLR PROM1 PRORP PSMC1 PSMD7 QTRT2 RABL2A RAI1 RBP3 RFX4 RFX8 RIMBP2 RIMKLB RIPK2 RNPEP RPGRIP1 RTN1 SASH1 SCML1 SCN3B SETD7 SFMBT1 SH3YL1 SLC22A12 SLC23A3 SLC25A35 SLC25A43 SOX7 SPATS1 ST18 STING1 STPG1 STRIP1 SUCO SWT1 SYNE2 TANGO2 TBC1D8B TCERG1L TDRD10 TFB1M THADA THAP11 THEM5 TK1 TMEM102 TMPRSS11D TMPRSS12 TNC TRAPPC3L TRIM28 TRMT1L TSEN15 TSHB TSPAN18 UBQLN4 USP20 USP45 VAMP2 VASH2 VSIG10L2 WDR77 ZFR2 ZGPAT ZMIZ2 ZNF142 ZNF461

Column: 41598_2024_72844_MOESM1_ESM.xlsx-Table_S7-Unnamed_21
Genes (149): AARSD1 ACACA ACTL9 ACTR3 ANKAR ANKRD46 ARHGAP23 B3GAT2 CALHM4 CAPN3 CDC34 CDHR1 CERS1 CFD CHAC2 CIRBP CLMP CNR2 COL16A1 COL23A1 COL7A1 COPE CSNK1A1 CTNNB1 CXCR5 CYP2U1 DCDC2C DENND1A DHX29 DIPK1A DIS3L DNAI2 DTX1 DXO EMD EML5 ERI3 ERICH6B ERP27 EYA1 FANCE FCRL2 FEM1B FGF16 FIGLA FLT3 FOXN3 FST FUCA1 GATB GBP4 GLCCI1 GLT8D2 GNG7 GPSM1 GTF2F2 GYS2 HCN2 HENMT1 HMGXB4 HS3ST2 IFT46 IL17C INTS14 IQSEC1 IRAK1BP1 ITGA8 KLHL28 LAGE3 LASP1 LIAS LMNTD1 LSMEM2 MAPKAP1 MAPKAPK5 MED23 MED24 MED25 MLANA MMD2 MRPS33 MYH4 NBPF6 NEU1 NKX2-4 NLRP1 NLRP7 NPY2R NR0B2 NR1D2 NR5A1 NR6A1 NTAN1 NUFIP2 OAS2 ONECUT2 OR2Z1 PACSIN1 PBX2 PDCD5 PENK PGM3 PIK3R2 PLGRKT PLXNB3 POC1A PPARGC1B PRKX PRR14L PTGDR2 PTPN21 RARS1 RASAL2 RERGL RGS9 RING1 RTEL1 SAMD4B SCUBE2 SGK1 SIGLEC15 SIRT1 SLC17A7 SLC25A23 SLC6A7 SLFN13 SPHK2 SRRM1 ST14 STARD4 SUSD4 TACR2 TAF1 TCEA1 TECTA TEDC1 TMEM131 TMEM258 TTYH3 TXNDC16 UNC119 UNC45A VAV3 WBP2NL YKT6 ZAP70 ZKSCAN7 ZNF287 ZSCAN10

Column: 41598_2024_72844_MOESM1_ESM.xlsx-Table_S7-Unnamed_22
Genes (222): AAAS ACOT7 ADAP1 ADGRG7 AGAP2 AGFG1 ALG6 AMT ANKEF1 ANKLE1 AP3D1 ASB14 ASPH ATF6B BAZ2B BMP7 CAGE1 CAMK2D CAPSL CASP1 CCDC167 CCDC186 CCND3 CCNH CD53 CD93 CDC50A CDH15 CLEC2A CLIC6 CLRN1 CMPK2 CNGA2 CNKSR3 CNNM3 COMMD9 COPS6 CST11 CST9 CYB5D2 DCLRE1B DDAH1 DEXI DISC1 DNAJC1 DYRK4 EMC4 EMP1 ERBB3 EREG ERO1B FAM124B FAM168A FAP FARP2 FBXL15 FDFT1 FOXG1 FRG1 FTCD FTO FUT4 GALNT10 GHSR GJA1 GLO1 GNB5 GOLGA2 GPR107 HCAR1 HEXA HINT3 HIPK1 HOXB3 HRH3 HSBP1L1 IDS IDUA IFIT1 IFT52 INTS1 ITCH ITGAD IZUMO4 JKAMP KAT6B KCNH4 KCNH8 KCNIP2 KCNJ15 KCNK5 KLHL3 KRT4 KRT40 KRTAP11-1 LGI3 LMF1 LPAR3 LPO LRIF1 LRP1 LRRC30 LVRN LY75 MAPK15 MAPK8IP2 MCTP2 ME1 MICALL2 MLYCD MPHOSPH8 MTHFD2L MTREX MTUS1 MVP MYD88 MYEF2 MYL10 MYL11 NABP1 NEK7 NR2C2 NRSN1 NTN3 OLFML3 OR2D3 OR4C12 OR4C46 OR4K1 OR51L1 OR6C4 OTP PAK1 PARP6 PARVG PCMT1 PCSK5 PDXDC1 PIAS4 PKN2 PKNOX2 PLCH1 PLEKHH1 PNPLA1 POU6F2 PPP1R13L PRMT7 PROCR PTCD1 PTGER3 PTGR3 PYROXD1 RAB27A RBKS RECQL4 RFFL RNF145 RNF40 ROS1 RPF1 RPL13 RPP25 RTP3 SAT2 SEPTIN6 SH3BP4 SH3GL1 SLAIN2 SLC10A4 SLC12A2 SLC1A7 SLC35E3 SLC38A7 SLC6A1 SLC9A5 SLU7 SMPD1 SNX22 SOX5 SPACA9 SPRYD4 SPTLC1 SRSF6 STAG2 STX6 STX8 SULT1E1 SYT17 SYT8 TAP2 TBC1D10B TBX15 TCEAL1 TEKT2 TENM1 TEX29 THAP12 TMEM182 TMEM98 TOGARAM1 TOMM70 TPRA1 TRAF2 TRIB1 TRIM38 TRMT9B UACA USHBP1 UTP4 VAX1 WHR1 WRAP53 YEATS4 ZBTB8A ZIK1 ZNF154 ZNF236 ZNF407 ZNF789 ZNRD2 ZP2 ZSWIM4

Column: 41598_2024_72844_MOESM1_ESM.xlsx-Table_S9-Unnamed_1
Genes (79): ACBD3 ACD AFAP1 AGPAT1 AKAP5 AKT2 ALDH5A1 AMACR AMBP AP1S1 ARAP1 ASMTL ATP11A AUP1 BET1L BTNL2 CBL CBLC CHD7 COPZ1 CSNK2B CST11 CYP4A11 DEF6 DSTYK DUOX2 FAM219A FEM1A FLT3 GATB GP6 GSDMD GSTZ1 HMBS HOXB1 HOXC8 IQCF2 IRGC ITGAD ITK KCNJ16 KIF9 KLHL29 KRTAP3-3 LPCAT2 MAML1 MAP4K2 MEIS2 MORN4 MRGBP MRPL33 OR10C1 OSBPL11 PHYKPL POMT2 PPFIA3 RAET1E RBKS RHBG RSPH3 RXFP3 SDF2L1 SFRP5 SLC25A23 SLC32A1 SNRNP70 TIGD5 TMEM102 TNFRSF13B TNNI3 TOMM70 TREX1 TTF2 USP2 VAMP2 VDR ZC3H3 ZNF384 ZNF628

Column: 41598_2024_72844_MOESM1_ESM.xlsx-Table_S10-Table_S10_Particular_TSGs_in_23_kinds_of_tissues_of_black_goats
Genes (93): ACTL9 ADAM30 ASB17 BARHL1 CATSPER1 CYLC2 DBX1 DCDC2C DMRT3 DMRTB1 DYRK4 EFCAB3 ESX1 FAM170A FCRL2 FERD3L FGF4 FGF6 FIGLA FSHR FTMT GJA8 GPR50 GPX5 GPX6 GRXCR1 HELT HMGB4 HMGN2 HOXA13 IL22 KNCN LHFPL1 LRIT1 LY6G5C LYG1 MAGEA9 MAGEB4 MRGPRX1 NEUROD6 NHLH2 NMS NUTM2D NXF2 ODAPH OR10C1 OR10H4 OR12D2 OR12D3 OR14J1 OR1L6 OR2AP1 OR2B2 OR2M2 OR2S2 OR2T1 OR2Z1 OR5L2 OR5V1 OR6M1 OR7A10 OR8D4 OR9K2 OTUD6A PASD1 PATE2 PDCL2 PDILT PGK2 PNLIP POU4F3 PPP1R2C PRLH PXT1 RBP3 RFX8 RS1 SLC15A5 SLC22A12 SLC6A5 SMC1B SMCP SPPL2C TAS2R38 TMPRSS11F TRIM43 TRO TSPAN16 TSPAN8 TSPY4 TSPY8 VAX1 VSIG10L2
